Paper: PMC12635148
Source: Rummagene, which extracts columns of genes from supplementary tables. Genes are given as human symbols even where the study used another organism, and not in the table's order.

Column: 41598_2025_Article_24851.nxml-Table_2-Unnamed_0; 41598_2025_Article_24851.nxml-Table_3-Unnamed_0; 41598_2025_Article_24851.nxml-Table_4-Unnamed_0
Genes (6): IL6, IL2, IL10, IL17A, IL1B, IL4
